Paper: PMC8138896
Source: Rummagene, which extracts columns of genes from supplementary tables. Genes are given as human symbols even where the study used another organism, and not in the table's order.

Column: ol-22-01-12791.nxml--Molecule
Caption: some cell fusion phenomena that occur under physiological conditions in mammals are summarized in **Table I**  Cell fusion related molecules under mammalian physiological conditionsCD9IZUMO1JunoSyncytin-1Syncytin-2GCM1MRFCD-STAMPCD44CCL2ADAM12MyomakerFGFRL1GRAF1
Genes (9): ADAM12, ARHGAP26, CCL2, CD44, CD9, FGFRL1, GCM1, IZUMO1, MYRF
